Paper: PMC8207825
Source: Rummagene, which extracts columns of genes from supplementary tables. Genes are given as human symbols even where the study used another organism, and not in the table's order.

Column: 12959_2021_Article_294.nxml--Gene_mutations
Caption: difference between the two groups in gender ratio (P = 0.68), age (P = 0.82**3**)  Comparison of gene mutation related to prognosis of APL patients with and without thrombosisWT-1FLT3-ITDDNMT3ATET2IDH1IDH2NRASASXL1TP53RUNX1NPM1CEBPAC-kitdupMLL
Genes (11): TP53, NRAS, TET2, RUNX1, CEBPA, IDH1, WT1, NPM1, IDH2, ASXL1, DNMT3A
